Paper: PMC11130358
Source: Rummagene, which extracts columns of genes from supplementary tables. Genes are given as human symbols even where the study used another organism, and not in the table's order.

Column: fcimb-14-1383811.nxml-Table_1-Gene
Genes (8): GAPDH, IFIT1, IRF1, IRF3, IRF5, IRF7, IRF9, MX1
